Paper: PMC4731729
Source: Rummagene, which extracts columns of genes from supplementary tables. Genes are given as human symbols even where the study used another organism, and not in the table's order.

Column: mmc1.docx-0-Gene
Genes (10): KCNJ11 ABCC8 CDK1 GLIS3 PDX1 SLC2A2 RAB3A TBP CDK4 IAPP
